Gene lists read by software from the paper's tables and supplementary files (Rummagene). Names were converted to human gene symbols, whatever the organism studied; row order is not kept.

Genes (5): USP6, CTNND2, NSUN6, PHYH, PREX2
Column: srep17447.nxml--Within_gene
Caption: identified by an index SNP with PEMMAX < 5 × 10−6 (Fig. 1B, Supplementary **Table 1**)  Index SNPs (Pemmax ≤ 5 × 10−6, at least one supporting SNP in LD with R2 > 0.6) for candidate associated regions—CTNND2PREX2PHYHNSUN6USP6

Paper: PMC4663496
